Paper: PMC12840655
Gene lists read by software from the paper's tables and supplementary files (Rummagene). Names were converted to human gene symbols, whatever the organism studied; row order is not kept.

Column: ijms-27-00793.nxml-Table_1-MGUS
Genes (24): ROCK1, LCK, BRAF, NFKBIA, RELA, PRKDC, HSPA5, MDM2, HDAC3, CDKN1A, BAX, CDK5, AKT2, ATM, GSK3B, MYC, NR3C1, CTNNB1, SFPQ, HDAC1, PTEN, JUN, PRKCD, ILK

Column: ijms-27-00793.nxml-Table_2-MGUS
Genes (24): BBC3, CDKN1A, GSK3B, CAPN1, ROCK1, RELA, LCK, SGK3, BCL2L11, DUSP1, LAT, PCK2, NR3C1, PTPRC, CAPN2, JUN, BAX, AKT2, PTEN, VAV1, PPM1A, ILK, MACF1, LEF1

Column: ijms-27-00793.nxml-Table_2-MM
Genes (17): CCND1, HDAC1, ZC3HAV1, PCK2, CCND3, SFPQ, NR3C1, PSIP1, GSK3B, BICD1, CDKN1A, MCL1, ERN1, RELA, NFE2L1, EIF2B5, HDAC3

Column: ijms-27-00793.nxml-Table_2-Unnamed_4
Genes (13): PRKDC, ATM, RELA, CDKN1A, GSK3B, HSPA5, PCK2, CDK5, BRAF, PRKCD, NFATC2, MDM2, HDAC1

Column: ijms-27-00793.nxml-Table_3-Gene
Genes (27): PTEN, ZC3HAV1, PRKDC, HSPA5, PSIP1, NFATC2, CDKN1A, LAT, ILK, SGK3, PCK2, MDM2, BAX, EIF2B5, VAV1, ERN1, SFPQ, CDK5, MACF1, PPM1A, GSK3B, NFE2L1, CAPN2, PRKCD, PTPRC, ROCK1, CAPN1
